Source: Rummagene, which extracts columns of genes from supplementary tables. Genes are given as human symbols even where the study used another organism, and not in the table's order.

Genes (14): LIMK2, FOXA1, IL6, PAK1, BGN, FOXK1, ANXA2, KDM2A, AKT2, CUL4A, AGR2, PBX3, FADS1, STC2
Column: 12935_2022_Article_2655.nxml--miRNA_target_gene
Caption: as a ceRNA through interaction with miRNAs, including miR-1224-5p [61], miR-149-5p [10], miR-206 [42], miR-**3**  CeRNA function of LINC00460 in cancer–FADS1CUL4AIL6BGNp53STC2FOXA1PBX3KDM2AAGR2Gli1ANXA2Raf1PAK1FGF7, AKTAKT2, HMGA2, SHOX2MMP–9AKT2FOXK1SphK1LIMK2

Paper: PMC9336008
